Source: Rummagene, which extracts columns of genes from supplementary tables. Genes are given as human symbols even where the study used another organism, and not in the table's order.

Genes (5): DLD GAPDH NAT10 PDHA1 PDHB
Column: pnas.2501185123.sapp.pdf-1-Gene

Genes (38): CAND1 CKAP5 DHX9 DSP EFTUD2 FASN HNRNPU HRNR KRT1 KRT10 KRT14 KRT16 KRT2 KRT5 KRT6A KRT9 MTREX MYCBP2 MYH10 MYH14 MYH9 MYO18A MYO1B MYO6 NAT10 NOL6 NOLC1 PARP1 PRKDC SMARCA5 SMC1A SMC5 SMC6 TOP2A TOP2B UPF1 USP7 VCL
Column: pnas.2501185123.sd01.pdf-0-NAT10-1

Genes (38): AARS1 ACLY AMOT CEP128 CGN DHX30 DHX9 DIS3 DSP EIF3A HEATR1 HSPA4 IPO5 KIF5B KRT1 KRT14 KRT16 KRT2 KRT5 KRT6A KRT6B MOV10 MTHFD1 MTREX MYH10 MYH14 MYH9 MYO18A MYO1C MYO1D MYO6 NAT10 NCKAP1 PARP1 RBM28 SND1 UBA1 UPF1
Column: pnas.2501185123.sd01.pdf-0-NAT10-2

Genes (38): ACTN1 ACTN4 COPB1 COPB2 CSE1L DDX21 DDX27 DHX30 DSP EEF2 GANAB HRNR HSP90B1 ILF3 KRT1 KRT10 KRT14 KRT16 KRT2 KRT5 KRT6A KRT6B MCM3 MYH10 MYH9 MYO18A NAA15 NAT10 NOP2 NPEPPS NUCLEOLIN ODF2 PDCD6IP PRPF6 SFPQ TOP1 UNC45A VCP
Column: pnas.2501185123.sd01.pdf-0-NAT10-3

Genes (38): ALB ANXA6 AP3B1 DDX17 DDX21 DSP GTPBP4 HNRNPM HNRNPU HSP90AA1 HSP90AB1 HSPA1B HSPA8 HSPA9 JUP KARS1 KIF2A KIF7 KRT1 KRT10 KRT14 KRT2 KRT5 KRT6A KRT9 MTREX MYH10 MYH9 MYO18A MYO6 NAT10 NOP56 PABPC1 RARS1 SAMHD1 SLC25A13 TOP1 XRCC6
Column: pnas.2501185123.sd01.pdf-0-NAT10-4

Genes (38): ACAT1 ACTB ALDOA CKMT1B CNP CSNK2A1 DRG1 ERLIN2 HNRNPD HRNR KRT1 KRT10 KRT14 KRT16 KRT17 KRT18 KRT2 KRT5 KRT6A KRT8 KRT9 MYH10 MYH9 NAT10 NEFM NONO PABPC1 PGK1 PHF6 PSMC6 RPL4 SFPQ SSB TBL2 TMOD1 TMOD3 VIM YBX1
Column: pnas.2501185123.sd01.pdf-0-NAT10-5

Genes (42): ACACA ACTB ALB AMOT ANKFY1 ATP1A1 ATP2A2 CDC42BPB CEBPZ CEP128 DDB1 DHX30 EIF3A EPPK1 FTSJ3 H1-3 HEATR1 IPO4 IPO9 KRT17 KRT76 KRT77 KTN1 LARS1 NEFM PC PDS5B POLD1 POLR3B POLRMT PRPF40A RBM12B RBM25 RPS27A RRP12 SF3B1 SF3B3 SMARCA1 SUPT16H SUPT5H TBCD YTHDC2
Column: pnas.2501185123.sd01.pdf-1-KRT6B

Genes (42): ADAR AP1B1 AP2A1 AP2B1 ASPH ATP1A1 CCAR1 CSE1L EFTUD2 EIF3B EPPK1 GEMIN4 HDLBP HERC5 HK1 HNRNPU HSPH1 ILF3 KRT10 KRT17 KRT9 MIB1 MSH2 MSH6 MTHFD1L MVP NCAPG NOL6 NOP14 NOP2 PRKDC PRPF6 PSMD1 RANBP2 SF3B1 SMARCA1 SMARCA5 STAG2 TOP1 USO1 WDR3 XPO1
Column: pnas.2501185123.sd01.pdf-1-HK2

Genes (42): AGO2 ALB AMOT AP2A2 CIP2A CTNNA1 DDX23 DHX9 EPPK1 EXOSC10 FLII FLNA HSP90AB1 HSPA4L HSPH1 IQGAP1 KPNB1 KRT17 KRT76 KRT9 LTF MARS1 MCM6 MYCBP2 MYH14 MYO6 NAA16 NKRF NSUN2 PARP1 PRKDC PSMD2 PYGL SND1 SRBD1 SRPK1 TNPO3 TOP2A UBTF USP5 UTP25 WDR36
Column: pnas.2501185123.sd01.pdf-1-COPG1

Genes (42): AFG2A ATAD3B ATP6V1A BOP1 BRD2 CCDC22 CSDE1 CTPS1 DARS2 DDX3X DDX50 DHX33 EIF3CL FARSB GTPBP1 HADHA HNRNPR HSPA2 KHSRP LIG3 LTF MATR3 NF2 NKRF NOP2 NUCLEOLIN NXF1 PABPC4 PARP1 PDIA4 PES1 PRPF6 PUM3 RBM14 RECQL RPN1 SRP68 SYNCRIP TKT TRAP1 TRMT1L UTP4
Column: pnas.2501185123.sd01.pdf-1-MYH14

Genes (42): ACADM ACTR2 BCKDK BRIX1 BUB3 BZW1 CCDC102A CKB DSP EBNA1BP2 EEF1A1 ERLIN1 GOT2 GTPBP4 H1-3 HNRNPC HNRNPM HSPD1 ILF2 ILF3 KRT3 MAPK1 NEFL PAICS PRKACA PRMT1 PSMD13 PURA RAE1 RBMX RFC2 RPL3 RPSA RRP15 RSL1D1 SRP68 SRSF6 STOML2 TES TP53 TRMT10C YBX3
Column: pnas.2501185123.sd01.pdf-1-MAPK3

Genes (42): AP3B1 BMS1 CAND2 CEP120 CEP131 CEP135 DCD DCTN1 DICER1 DSC1 DSG1 EIF5B ESYT1 FLG2 FLNA FNDC3A JUP KPRP KRT73 KRT78 LTF MIB1 MSH6 NCAPD2 NCKAP1 NEURL4 NOP2 NUP133 OBSL1 PDS5A POLR2B PWP2 RAB3GAP1 RANBP2 RNF20 RPL3 SBSN TBC1D31 TOP1 VARS1 VIM XPO5
Column: pnas.2501185123.sd01.pdf-2-PLEC

Genes (42): ALB ANKRD28 BMS1 CAPRIN1 CASK CEP131 DDB1 DDX21 DDX23 DNA2 EEF2 EIF3CL EPRS1 FLNA GANAB HECTD1 HNRNPUL2 IARS2 IDE IPO7 KIF7 KRT3 LARS1 LONP1 LTF MYO1B MYO1E NAA25 NEFM NOC3L NUCLEOLIN OGT PCM1 PRPF40A RBM25 SF3B3 SMC6 TOP2A TSR1 UBA6 WASHC5 YTHDC2
Column: pnas.2501185123.sd01.pdf-2-DDX24

Genes (42): ACTB ADAR AFG2A AGO1 AGO3 AP1G1 AP2A1 AP2B1 ATP1A1 CALCOCO1 CAPRIN1 COPA CWC22 DDX54 DNM2 DSG1 EFTUD2 EXOC2 GNL2 HNRNPU HSP90AA1 KIF14 KRT77 MMS19 MOV10 MTHFD1 NEFM NEMF NOLC1 NVL PIBF1 RBM25 RBM28 RPS27A RRBP1 SF3B1 SRRT TAX1BP1 TOP2B VIM WDR3 ZFR
Column: pnas.2501185123.sd01.pdf-2-BOP1

Genes (41): AACS ABCF2 ACBD3 ACTB AGPS AMOT AP3D1 ATAD3A COLGALT1 DDX18 DDX27 DDX31 DDX54 DHX9 DLAT DSG1 EIF2D EXOSC10 FKBP10 GCN1 GPD2 KRT16 LRRC40 MYBBP1A MYO1C NCBP1 NEXN NOP58 NVL PALS1 PGM2 PLEC PLS3 SDHA SLC25A12 SRP72 SSRP1 TRIM25 TXLNG UBTF WDR46
Column: pnas.2501185123.sd01.pdf-2-MSH6

Genes (42): ADAR ALB COPS4 DDX21 DSG1 EEF2 EIF2S3 EIF3H EIF4G1 GTPBP10 HELLS HNRNPH1 HSPA1B HSPA8 HSPBP1 IRS4 ISG20L2 KRT77 LRRFIP2 MACROH2A2 MCM3 MICU2 MRPS27 MTHFD1 NOL11 PABPC4 PCBP1 PCBP2 PHGDH POLR1C PPFIA1 PRKACB PUM1 RPL6 SERBP1 SERPINH1 STAU2 TFB1M TMOD2 TUBB UTP18 WDR74
Column: pnas.2501185123.sd01.pdf-2-TUFM

Genes (41): CASP14 CLTC CSTA DDX21 DOCK7 DSG2 EEF2 ELP1 EPRS1 FAM120A GOLGA2 HDLBP HECTD1 HERC2 HIP1R IARS1 LCN1 MOV10 MYO5A NBR1 NCAPG2 NCSTN NRDE2 NUP160 OGA PCM1 POLR1B RICTOR SBF1 SLC25A5 SMC2 SMC3 SPTAN1 SRRT STAG2 TAOK1 THOC2 UBA1 UBA6 WDR36 XPO4
Column: pnas.2501185123.sd01.pdf-3-UBE4A

Genes (42): AARS2 ACTB ATP2A2 CEBPZ CLTC COPB2 DHX29 DHX36 DNMT1 DOCK11 DSG1 EIF5B ESF1 FASN GART GCN1 HERC2 HRNR HSP90B1 IPO11 IPO8 JUP KRT13 KRT78 MPHOSPH10 NEK9 OGDH PDCD11 PLEC POLR1B PWP2 RPL3 SFPQ SMARCA4 SRPK2 SRRT TBC1D31 TOP2B UTP20 VCL WDR36 XPO7
Column: pnas.2501185123.sd01.pdf-3-NOLC1

Genes (42): ANK2 AP3D1 BMS1 CCAR1 CDK5RAP2 CEP131 CEP250 CNTROB DCD DHX15 EIF4G2 EPRS1 GSN GTF3C3 HSPA4 INTS3 INTS7 JUP KRT19 LIG3 LRRC8A LRRC8C MCM4 MPHOSPH10 MTREX MYO1C NOC3L NUP107 PCM1 PWP2 PYGB RANBP2 SEC24C TBL3 TEX10 TSR1 TUBGCP2 U2SURP UPF1 VPS16 VPS53 XPOT
Column: pnas.2501185123.sd01.pdf-3-KRT13

Genes (42): ANKRD17 BMS1 CCAR1 CEP70 CHD4 COG6 CRNKL1 DDX5 EPPK1 EXOC7 FUBP1 FXR2 GMPS GNL3L HAUS5 HRNR HSP90B1 HSPA5 KRT3 KRT75 LCP1 LRRC47 MAGED2 MCM5 MCM7 NEFL NOC2L NOL10 PI4KA PKP2 PPP4R3A PWP1 RNPEP SARM1 SFPQ SNX2 SRPRA SUPT16H SWAP70 TFRC ZC3H7A ZFR
Column: pnas.2501185123.sd01.pdf-3-ACSL3

Genes (42): AHSA1 ALDOC ATP5F1A BCS1L BMS1 BPNT1 CHID1 CIP2A CTCF DCD DDX17 DDX5 DNAJA3 DSC1 FKBP8 GNA11 GNAS HDHD5 HNRNPAB HSP90AA1 HSP90AB1 IDH3B JUP KHDRBS1 KRT80 LMNB1 LUC7L2 MCAT MRI1 MYBBP1A NME7 PDHA1 PGK2 PSAT1 PSPC1 PTBP1 RCN1 REPIN1 RPS27A SEC16A SEPTIN2 STAU1
Column: pnas.2501185123.sd01.pdf-3-PLRG1

Genes (32): ACLY ANKRD26 C4A CAT CCAR2 CEP250 CYFIP2 DHX29 DIAPH3 ESF1 FANCD2 FLG FLNB HSP90AA1 IDH1 IPO7 ITIH2 JAK1 KRT4 KRT80 LRRFIP1 NUCLEOLIN PATJ PI4KA PNN PRSS1 SF3B2 SND1 STT3A SUPT6H TAOK2 USP15
Column: pnas.2501185123.sd01.pdf-4-LYZ

Genes (34): ACO1 ATP6V0A2 CCAR2 CEP135 CHD1L CNTROB CTR9 CWC22 DBN1 DDX54 ELP1 EMC1 ESYT1 FAM120A H1-3 HSP90AB1 KRI1 KRT77 MATR3 MYCBP2 NEMF NUP107 PCNT PIK3C2A PITRM1 POLD1 PRPF8 RAD21 RPS27A RRP12 UBE3C VIM WDR6 ZFR
Column: pnas.2501185123.sd01.pdf-4-COPB1

Genes (33): AARS1 ABCF1 ANKRD17 BRD2 CD276 CDC42BPA CDC42BPB CEBPZ CEP128 CLTC DSC1 DSG2 EIF3B ESF1 FLG2 H1-3 KPRP KRT73 MATR3 MSH2 MSH3 MYO1B PCNT PIK3C3 RPL3 SBSN SETX SLC3A2 SMARCA4 UBA1 UBE3A XRN2 ZCCHC8
Column: pnas.2501185123.sd01.pdf-4-USO1

Genes (34): CHD1L CHUK EEF2 EFCAB7 GSN HAUS3 HDLBP HSPA4 IGF2BP1 IQCB1 KRT77 MCM3 MCM6 MIPEP NOL9 NUP93 PCM1 PDXDC1 PKP4 PPM1G PRKDC PRMT5 RBM25 RBM39 RPL3 RPS27A SART3 SF3A1 SMARCA4 TBC1D15 TNIP1 TOMM70 UNC45A ZNF768
Column: pnas.2501185123.sd01.pdf-4-CCDC102A

Genes (34): ABCF2 ATP5F1B ATP6V1C1 AZGP1 CAD COPS3 EED EIF2AK2 EIF4A1 EIF4G2 FLII FUBP1 GALK1 GJA1 GLRX3 GMDS GOT1 KPRP KRT13 MATR3 MYO18A NEK2 RBM4 RBM4B RRP1 RRP9 RRS1 SBSN SNX9 SRSF4 TBC1D9B THRAP3 TMEM43 WDR55
Column: pnas.2501185123.sd01.pdf-4-MARCKS

Genes (41): AHSG ARG1 BAZ1A CCAR1 CEP290 COL21A1 COL4A2 COPA CTSD ENPP1 GCN1 HACD3 HNRNPH2 ITGA5 JCHAIN KIF11 KPLCE LAMP1 MAGT1 MYH2 MYO1E NUP205 PBRM1 PRDX1 PRPF8 PRSS3 RPL29 RRBP1 S100A7 S100A8 S100A9 SEC31A SERPINB12 SERPINB3 SLC25A3 TBL3 TGM3 TRAPPC11 WASHC5 WDR3 WDR6
Column: pnas.2501185123.sd01.pdf-5-NCCRP1

Genes (40): ACTN1 ANKRD17 ATR BOP1 BRD2 CEP192 CHD1 CLUH CORO7 DCD DHX57 EXOC4 GNL2 GTF2I HIP1R HSP90AA1 ITGB1 KPRP KRT73 LCN1 LRPPRC MYBBP1A NCSTN NUP133 PATJ RPL6 RRBP1 SLC25A5 SMC2 SRBD1 SRPK1 SUPT6H TAOK1 TCAF1 TRIP12 TTI1 USP5 VARS1 VARS2 VWA8
Column: pnas.2501185123.sd01.pdf-5-EEF1A1

Genes (41): ALCAM ALDH1L2 AP3B1 CASP14 CKAP5 CMTR1 DHX29 DIAPH1 DNMT1 DPP9 EEF1A1 EXOC1 FLG GEMIN5 HEATR1 HECTD3 KRT78 LARP1 LCN1 MIB1 NCAPH NID1 NLRX1 NOC2L OSBPL8 PIGR PLOD2 PNPLA6 PRPF40A RB1CC1 RIF1 RPL4 SEL1L SMARCA5 SORT1 TGM3 UHRF1 VPS18 VPS39 VPS41 WDR75
Column: pnas.2501185123.sd01.pdf-5-KRT84

Genes (42): ACTR8 ATG7 CDC40 CEP131 CEP63 DDX23 DHX30 DNTTIP2 FAM120A FBF1 GNE H1-3 HEATR1 HNRNPUL2 HSPH1 IFT70A IGF2BP3 IK IPO5 KIF11 KRT13 LCN1 MAP4K4 MTHFD1 MYO1B PDE12 PFKP PRKCI PRPF8 RPL6 RPS6KA3 SBNO1 SRBD1 STK10 STRBP SUPV3L1 TAF15 TRIM32 TWNK TXLNA XRCC5 ZWILCH
Column: pnas.2501185123.sd01.pdf-5-NOLC1

Genes (42): AHSG CCDC51 DRG2 EIF2A EIF3M FECH FTSJ3 GNA13 HEATR3 HLA-A INA MAK16 MRPL37 MTHFD1L NDUFAF7 NOP58 OXA1L PAK1IP1 PARP1 PKN2 PPME1 PRPF38A PUM2 RMND5A RPP40 RTCA SERPINB1 SF3A1 SH3GLB1 SMS STK26 TARDBP TEX264 TOMM40 TRIM28 TUBA1B UBLCP1 UBTF UTP3 WDFY1 XRN2 YTHDF2
Column: pnas.2501185123.sd01.pdf-5-HLA-C

Genes (29): AP3D1 ATP5F1A ATR AZGP1 CACNA2D1 CALML5 CST6 DDX46 EEF1A2 H2BC1 HERC5 LRBA MYBBP1A MYL6B NPM1 PDCD11 POLR1A PPP6R3 PSMD1 PTPN23 RBM19 RPL15 RPL6 RPL7A SEC23IP SFPQ TYK2 U2SURP WASHC4
Column: pnas.2501185123.sd01.pdf-6-LRPPRC

Genes (27): ACTN4 ATP5F1B CASP14 CDK5RAP2 CEP152 CSTA DSC1 FLNB KRT4 LARP1 LYZ NUP98 OSBPL8 PNN POLRMT POP1 SBSN SLC3A2 SMC1A STT3A TAOK3 TGM3 UBE2O UBR5 UNC45A UTRN VPS18
Column: pnas.2501185123.sd01.pdf-6-FLG2

Genes (25): AHSG COPG2 CORO7 CPSF2 CSTA DDX46 EIF5B ESYT1 GIGYF2 H2BC12 HDLBP HECTD1 IPO9 LYZ MED24 NEURL4 PKP2 PLEC RBM12B SMARCA1 SMC1A SSRP1 SUPT5H TFRC VCL
Column: pnas.2501185123.sd01.pdf-6-ITGB1

Genes (28): CEP78 CHD1 CNOT1 DCD DNAJC13 DSG2 DYNC1I2 EEF1A1 FKBP9 GBE1 GNPAT HGS HP1BP3 IGF2BP2 KLHL22 LARP1 LUC7L3 PHIP PKN1 PPWD1 RFC1 SCFD1 SLC3A2 SNX1 SRPK2 WDR26 ZC3H7B ZNF574
Column: pnas.2501185123.sd01.pdf-6-SSX2IP

Genes (29): DHODH DNAJB12 EEF1G EXOC5 GMPPA GNAQ HAUS4 HPF1 ITPRID2 KRT73 LUC7L3 MYH14 NKRF NOB1 NSUN4 PIGK PPM1B PRKAR1A SEPHS1 SERPINB3 SPOUT1 TERF2 THUMPD3 TRIM4 TSPYL1 UBE2Z UBXN1 VPS26B WDR77
Column: pnas.2501185123.sd01.pdf-6-DSG2

Genes (37): ABCC3 AKAP12 ASPH CC2D1B CHD3 COPB2 DNMT3A ERMP1 FLII GAPDH GART GBF1 GSDMA HNRNPH1 ITGB1 KIF7 LACRT LAMP2 MTHFD1 MYO9B NASP NEK9 PCNT PTK7 R3HDM2 RABGAP1 RANBP6 RPL18 RPL4 SMARCA4 SMC4 SNRNP200 SON STT3B SURF4 TFAP2D WDR11
Column: pnas.2501185123.sd01.pdf-7-Unnamed_0

Genes (38): ACACA AHSG ANKRD52 CDC42BPA CDC42BPB CDSN CGNL1 COPA DCTN1 DIS3L FLII GOLGA2 HIP1 IPO4 IQGAP1 LRBA LRRFIP1 NBR1 NNT NONO PHKB PIGR PKM POLE PPIP5K2 RNF31 RPL15 RPL18 S100A8 SERPINB12 SUPT16H TPR USP15 VCP VPS35L WDR75 ZCCHC8 ZZEF1
Column: pnas.2501185123.sd01.pdf-7-Unnamed_1

Genes (39): ARG1 ASPH ATP13A1 CGN CTNNB1 CTR9 DDX24 DHTKD1 DHX57 EHMT1 FASN GAA IPO5 KDM1A KIF21A LAMP1 LAS1L MYO1D NCAPD2 NCAPD3 NEK9 NONO NOP14 P3H1 PALD1 PLA2G4A PRSS1 RPL18 RPL29 RPL6 S100A9 SERPINB12 SERPINB3 TUBA1B UTRN VPS11 WRN XRN1 ZNF451
Column: pnas.2501185123.sd01.pdf-7-H4C3_H4C4_H4C5_H4C6_H4C8_H4C9

Genes (39): ABCF1 ATP1A1 BCLAF1 CTPS2 DDX42 DDX55 DDX59 DSC1 EEFSEC EPB41L2 ERCC6 EXOC5 FASN FLG2 FMR1 FUS GTF3C2 HNRNPL HSPA4L IRS4 ITPRID2 KCTD3 KRT73 MRE11 MTHFD1L MTMR1 NDC80 PCNT PIAS1 RACGAP1 RPL4 RPS6KA1 RSL1D1 SNX9 SRSF4 TEX10 TRIM41 TUBGCP3 XPNPEP1
Column: pnas.2501185123.sd01.pdf-7-Unnamed_2

Genes (39): DFFA DNAJB6 ENTR1 GAPVD1 GET3 HNRNPF HNRNPU HSP90B1 IVD KRT78 LCN1 LYZ M6PR MAGED2 MARK2 MINK1 MRPL38 MTPAP NASP PA2G4 PBX1 PDCD2 PDCD4 PFKM PPAN PRPF31 PRPSAP2 PSIP1 PUS1 SAFB SERPINA12 SERPINB12 SLC16A1 SMARCA5 SPOP TBP TOP2A TWF2 TXLNA
Column: pnas.2501185123.sd01.pdf-7-Unnamed_3

Genes (37): ANKRD17 BAG6 BAZ1B BMP4 C10orf67 CC2D1A CENPX CEP83 CTCF DIAPH2 DIP2B DRGX FARP1 FNIP2 GMPS HSPB1 IGLL5 IMP3 IPO5 IQGAP1 ITGA3 ITGB4 LARP1 MGRN1 NYNRIN ODAD1 PER2 PKP1 SERPINA12 SKIC3 SLK SRCIN1 TBC1D10C TTI1 ZBED4 ZG16B ZNF821
Column: pnas.2501185123.sd01.pdf-8-SCGB2A2

Genes (36): AASS ABCF1 ADD1 ATP13A1 AZGP1 CYFIP1 DIAPH3 DYNC1H1 EXOC1 FNDC3A GAPDH H2BC1 HACD3 HAUS6 HERC4 IPO9 ITCH KDM1A LAMP1 MYL6 NFKB2 PELP1 PIP PRKD1 S100A9 SART3 SEC24C SEC24D SEC31A SERPINB3 SUPT5H TBL3 TIMELESS TUBA1B UBE4A USP11
Column: pnas.2501185123.sd01.pdf-8-GSN

Genes (35): ANKRD26 BICD2 BRD3 CDC5L CEP290 CTSD DDX20 DDX42 DIS3 ELAC2 EML4 FAM91A1 FHIP2A FTSJ3 GCC1 GCN1 HACD3 HBB HGS HOOK1 IARS2 KIFAP3 KRT81 MYBBP1A NCCRP1 PRSS3 S100A7 S100A8 SIN3A SLC25A31 TARS3 TBC1D31 TCAF1 TGM1 ZC3H18
Column: pnas.2501185123.sd01.pdf-8-CNGA2

Genes (38): AKAP17A ARG1 AZGP1 BLM CDC16 CDK5RAP2 CHERP CSTA CTTN CUL5 EZR FERMT2 FLII FXR1 HLTF MARCKS MYORG NCOA4 NPLOC4 OFD1 PAPSS1 PICALM PRC1 PTPN11 PVR RUFY1 SCARB2 SERPINB3 SF1 TGM3 TRAF7 UBASH3B UBQLN2 UBR5 USP9X UTP18 VIM ZNF687
Column: pnas.2501185123.sd01.pdf-8-CALCOCO1

Genes (38): ATAD3A B3GAT3 BSG CLPX CPSF7 DAP3 EDC4 EIF2B4 FEN1 FLG2 GNAI3 GSK3A GSK3B GSN GTF2H2 H2BC1 HBS1L HLA-B KIFC1 KLHDC4 KRT27 LTF MACROH2A1 MAP4K4 METAP1 NUCLEOLIN PAAF1 PCID2 PDHA2 PKM PRPF4 PRPSAP1 QTRT1 RRP1B SEC63 SNW1 TIA1 UQCRC2
Column: pnas.2501185123.sd01.pdf-8-LRPAP1

Genes (21): ADAT1 AGL BCAT2 CBLB DROSHA DYNC1H1 FAF1 HUWE1 IAH1 KIAA0825 LOXHD1 MARCHF5 MYO1C PHKA1 PNMA8C SMARCC2 SPTLC1 STKLD1 TGM1 USP9X XPO6
Column: pnas.2501185123.sd01.pdf-9-H3C12_H3C2_H3C3_H3C4_H3C6_H3C7_H3C8

Genes (22): DAPK1 DDX27 GLDC GLTPD2 GTF3C2 HUWE1 IDH1 INTS5 INTS8 KNTC1 KRT81 MSH3 NCAPD2 PIBF1 PRDX1 PRSS1 PRSS3 RBM19 RPL4 SLC25A3 U2SURP WDR11
Column: pnas.2501185123.sd01.pdf-9-Unnamed_0

Genes (23): ATP6V0A1 CAND1 CD47 CDSN ELP2 ERCC6L GAPDH GART GTF3C1 HNRNPUL2 HYOU1 IPO13 KRT31 NCSTN POLD1 PRDX1 PRMT9 SCAPER URGCP USP13 USP19 XPO7 XRCC5
Column: pnas.2501185123.sd01.pdf-9-Unnamed_1

Genes (21): CEP152 CSE1L DDX41 DHX38 DHX8 ELAC2 ESYT2 G3BP1 GALNT1 GANAB GYS1 IARS2 ILF3 PLOD2 RBM5 RPAP3 TOP2B TUBA1B WDR59 WRNIP1 ZNF326
Column: pnas.2501185123.sd01.pdf-9-Unnamed_2

Genes (24): ANXA2 ATP1B3 BCLAF1 CSE1L DDX3X DUSP9 ENO1 ERAL1 EZR GFUS GPSM1 IMPACT LMNA PDCD2L PRP4K RBM34 RBM39 RCL1 SAE1 STT3B TIAL1 WDR41 WDR73 ZNF121
Column: pnas.2501185123.sd01.pdf-9-Unnamed_3

Genes (41): ALDOA AP3B1 AP3D1 ARHGEF10 ATAD3B BRPF1 CALML5 CAT CEP162 CHD3 DHX40 DIS3L2 DLST EXTL3 GBF1 GIGYF2 GTF3C1 HYOU1 IARS1 IGF2R IGLL5 KIF14 KIF1A LACRT MCM6 MYO19 NPM1 OCRL POF1B PZP RABGAP1 RBM12B S100A7 SLC16A1 SMG6 SPRR1B SPRR2G TJP1 UBTF USP19 USP48
Column: pnas.2501185123.sd01.pdf-10-KRT80

Genes (42): ATP2A2 AZGP1 BRD1 CAT COL1A2 CTNND1 CUL4B ELANE FLNB GBF1 HSPA6 HSPA8 IGLL5 ITPR3 KIDINS220 KIF5A KPLCE LAMP2 LRRFIP1 MYO5A NUMA1 PIK3C2A PKLR PLCH1 PRPF8 PTPN23 RPL15 SCGB2A2 SCYL1 SETD4 SLC25A3 SLMAP SMARCC2 SPECC1L STK36 STON2 STRIP1 TBCD TRIM28 VPS35L WDR6 ZC3H7B
Column: pnas.2501185123.sd01.pdf-10-ZG16B

Genes (42): ACTN4 AHSG ARHGEF2 ASTE1 BAG6 BRD4 C4A CERT1 EPB41 ERCC6L EXOSC9 GALNT7 GSPT1 H2BC1 HUWE1 INTS6 ITCH KPRP KRT78 KRT81 LYZ MAN1A2 MCMBP MTA1 MTA2 NOP9 PCK2 PFKM PKM POC5 PRP4K RADX SBSN SLC1A5 SRPK1 STT3B THRAP3 TRMT2A TUBGCP4 UBA1 WRN XPO5
Column: pnas.2501185123.sd01.pdf-10-FBXO21

Genes (40): ARMC8 ATP6AP1 AURKA BYSL DCAF7 DDX39B FAH FTSJ1 GNAI1 GNAI2 GTF3C5 HAT1 HNRNPK HS2ST1 IDH1 LARP1 LBR LSG1 MARCKSL1 MTREX NOP56 PHKG2 PRPF38B RNMT RPL5 RPL7A RPS6KB2 S100A8 SRPK1 SRSF5 ST13 TBC1D4 TENT2 TMLHE TRA2B TRAP1 UMPS USP24 WBP2 ZNF316
Column: pnas.2501185123.sd01.pdf-10-ARG1

Genes (34): ABCC3 ADAMTS1 ADARB2 APOL5 CAND1 CEP290 CLCC1 COL1A2 CTSD DARS2 DDX10 DPYS ECE1 EML4 ERC1 FLG IGF1R KIF23 KLHL22 LAMP2 ODAD1 PER2 RPL29 SMARCC2 SON SPTLC1 ST6GALNAC3 STAT2 TSC2 TUFM USP12 UTP25 XPOT ZG16B
Column: pnas.2501185123.sd01.pdf-11-ARG1

Genes (34): ACAD11 ACO1 ANAPC4 ATP5F1A BLM CANX CGNL1 EIF4G1 ESYT2 GTF2I HIP1 LRRC74A MUTYH NBR1 NF2 PCDH11X POF1B POLE POLR2B PSMC4 PZP RABAC1 RABGAP1L RAPGEF6 RPLP2 SCGB1D2 SEC23IP SEC31A SEC61A1 SERPINA12 SHROOM3 SON YTHDC2 ZNF280A
Column: pnas.2501185123.sd01.pdf-11-RPL7A

Genes (34): ALOX12B ATP5F1B CASP14 CHAF1A COPB1 DDX1 DHX15 DIS3 ESYT1 F2 FASTKD5 GARS1 GCFC2 GTPBP2 LAMP1 MAP1B METTL16 NCAPH PAPOLA PLCH1 PLD3 PREP PTPRS PWP2 SND1 SRRT TCOF1 THNSL1 TRMT1 TUBB URB1 UTP3 WDR11 ZNF629
Column: pnas.2501185123.sd01.pdf-11-RPL18

Genes (32): ACADSB ARHGAP8 BARD1 CASP14 CCAR1 CHST14 CKAP4 EIF4A3 EXOG GPN1 IMPDH2 KAT7 KHSRP MAPKAPK3 MARK1 MPHOSPH8 NCAPG2 NDUFA10 NOCT NUDT19 PABPN1 PNKP PNMA2 POLR1G RCC1L RNPS1 SLC25A5 TCP1 UFL1 VRK1 XPO1 ZC3HAV1
Column: pnas.2501185123.sd01.pdf-11-ETF1

Genes (42): ATG16L1 ATP5F1A BLMH BPIFB1 CACNA1S CCDC88C CEP164 CNTN3 CRELD2 CUL4B DDX46 DICER1 EHMT1 EHMT2 GPC5 HIF3A HNRNPH1 IMP3 KCNU1 MAGT1 MAP7D3 MON2 MYOF NUMA1 NXNL1 PBRM1 PPP1R7 PYGL RASA1 RGS22 SF3A1 SHROOM3 SKIC3 SLK SMC3 SRCIN1 SRP54 STAM2 TMCC1 URB1 VPS50 ZC3H7A
Column: pnas.2501185123.sd01.pdf-12-DHX15

Genes (41): ALDH18A1 ATP13A2 CENPX DNAH8 EHMT2 GTF2F1 HERC5 IAH1 IFT70B IMP3 KRT80 LARS1 LRRC8E MAGED2 MAP3K5 MARCHF5 MIX23 MRM2 MTCL3 MTMR2 NARF NXPE3 NYAP2 OPTC PHF23 PKP1 PLCG2 PLK4 ROCK2 RRP12 SMC4 SPTLC1 SRCIN1 SRSF4 SUPT16H SYNJ2 TMEM123 TRIP11 TSC2 USH2A ZMAT5
Column: pnas.2501185123.sd01.pdf-12-PAPOLA

Genes (41): A2M ARMH3 ASMTL ATP2A2 CANX CAPRIN1 CDC42BPA CDK11B CHD8 CLTC COPA DAXX GAPDH GFM1 HEATR3 IGLL5 IQGAP1 IVNS1ABP KIAA2013 KPNB1 MID1 NFXL1 NPM1 OGA PELP1 PKN2 PPP2R5D RBM28 SCARB1 SERPINB12 SERPINC1 SHCBP1 SLC4A1AP SLK STAG2 TBC1D4 TTF2 VCP VPS51 ZMYM1 ZNHIT6
Column: pnas.2501185123.sd01.pdf-12-BPIFB1

Genes (42): AHCY AKAP8 B4GALT7 CDC5L CTH DBN1 DNAJA2 EIF5B EPB41L3 FXR1 G3BP1 GAPDH GCAT HNRNPDL HOMER2 HYCC1 IRGQ KCTD20 KIF7 LAMP1 LMO7 MAP4K3 METTL16 MPI MVD MVK NHERF2 OSGEPL1 PPFIA3 PRSS3 PTPN1 RBM26 RPL14 RPLP0 RPS3 SAFB2 SEPTIN9 SERPINB9 SNX2 SUCLA2 TADA1 WBP11
Column: pnas.2501185123.sd01.pdf-12-PWP1

Genes (5): DIAPH2 DIRAS2 RIF1 SCAF4 SIN3A
Column: pnas.2501185123.sd01.pdf-13-ECPAS

Genes (9): CHERP DDIAS DDX1 HSPA5 PLG RFC5 SERPIND1 ZMYND8 ZNF717
Column: pnas.2501185123.sd01.pdf-13-NCAPG

Genes (36): ACAD11 ACLY ADAR AKAP12 ASNSD1 ATG13 CCT3 CNTROB CTNNA1 DDX10 DNAAF5 DZIP1 EEF1D FLG GIGYF2 GNL3 GRK6 HACD3 HECTD1 HNRNPUL1 IDH1 INPP5B L3MBTL2 POGZ PPP6R3 PRDX1 PREPL PRKCSH PRSS1 PRSS3 PSMD2 RANBP9 S100A9 SERAC1 STON2 URB2
Column: pnas.2501185123.sd01.pdf-13-UBQLN4

Genes (36): ACAA1 AS3MT ATG3 ATP2A2 AUP1 BCAT1 CCT3 CCT7 CDSN CHAF1B CTBP1 CTSD DNAJB11 DNAJB14 FARSB GAS2L3 GSPT2 GTF2I HAUS7 IDH3G KIDINS220 MYO9A NCAPH NHERF1 ORC2 PLEC PRDX1 RBFA S100A9 SMYD3 SQSTM1 STX18 TRMT61B UCHL5 WDR24 WDR43
Column: pnas.2501185123.sd01.pdf-13-IST1

Genes (40): ACSS3 ANKZF1 CAT CDSN CEP76 COG3 CTCF DBR1 DEFA1B G3BP2 GCLC GNL1 GPRASP2 GTF3C4 HCFC1 IFT74 IMMT LACRT LAMP2 MTDH MYCBP2 NAF1 NBR1 NRBP1 ODF2 OSBPL3 PNPT1 POF1B POMGNT2 RBBP5 RNGTT RNPS1 RPL15 SACK1D SCAF4 SERPINA12 SLC25A3 TBL3 TXN URI1
Column: pnas.2501185123.sd01.pdf-14-ABCD3

Genes (41): AAGAB ADAP2 ATIC C3 CALU CCT2 CSTA DDX11 DEK DKC1 FBXO22 FLOT1 GPATCH4 GSDMA HM13 IPO5 ITPK1 JCHAIN L3MBTL3 PCM1 PPID PPIG PRRC2C QPCTL RPL27A RPL29 RPL7 RPL8 RRP8 RXRB SERPINB7 SPRYD3 STAG2 TLK1 TOM1L2 TRA2A TRIM25 UROD WDR18 ZMPSTE24 ZNF768
Column: pnas.2501185123.sd01.pdf-14-TAF15

Genes (42): ARFIP1 CCT8 CEP120 CEP290 CPSF1 DAPK1 DBN1 DDX46 DKC1 DZIP1L ESF1 FBXO7 GLCE HERC5 LTA4H MFAP1 MIA2 NRDE2 NRF1 ODF2L OR5AC2 PDCD6IP PIP PLK1 PTCD3 RPTOR SAFB2 SEC16A SENP3 SETD4 SLC25A31 STX7 TARS2 TCP1 TRIM33 TRIP12 TSC1 TUBGCP6 UBAP2L WDR3 YLPM1 ZG16B
Column: pnas.2501185123.sd01.pdf-15-DDX51

Genes (42): AGAP3 AGK AMOT ASB6 BABAM1 CABP1 CALML5 CAMK1D CCT4 CRYZL1 DNM1L EPB41L2 GART GFOD2 GLYR1 GNL3L GPHN HBB HDAC2 HNRNPA2B1 MTDH MYL6B MYO1B NCCRP1 NEURL4 NOP14 RALGAPB RANBP10 RCCD1 RPL15 RTCB SENP3 SEPTIN3 SPATS2L STON2 TPI1 TRIP12 TRMT6 TSR3 TTC4 TTL ZFP2
Column: pnas.2501185123.sd01.pdf-15-MEPCE

Genes (37): ACSL1 AKAP8L AKR1C4 AP2A1 BPIFA1 CALML5 COG1 COP1 CTSD DMD EIF5B GEMIN4 GFPT1 IARS1 IER3IP1 KAT7 MPHOSPH10 MYO9B NOP14 NSD1 NUP85 PDCD11 PDZD2 PNN PRPF38B RECQL5 RPL7A SCYL2 SGCD SIRT1 SPDL1 SRXN1 TDRKH TMPO TOM1 YTHDF2 YWHAE
Column: pnas.2501185123.sd01.pdf-16-EIF3D

Genes (36): ADD1 ALDH1B1 AP3B1 BRAF CCDC6 CCNK CEP78 CKAP5 COIL CST6 CYP3A43 DCP1A ECI2 FASN FBL HOXA1 LPCAT1 MELK MYO1C NSD3 PATZ1 PES1 PLBD2 RBM28 SACK1D SCAF4 SEC24B TAX1BP1 UBAP2L USP47 WDHD1 YLPM1 ZC3H15 ZCCHC8 ZFP91 ZMYND8
Column: pnas.2501185123.sd01.pdf-16-NOP53

Genes (41): ABCB9 ABI3BP ADD3 AFP ARHGEF5 ATP5F1A BCL6 CBX4 CBX6 CEP83 CROCC CYFIP2 DENND1A DRG1 FHOD1 GUF1 HSPD1 IRAK1 JADE3 KIAA0825 KIF3C KNSTRN LARS1 LTV1 NSUN2 OPTN OR13H1 PHF2 RPSA SEMG2 SH3BP1 SLTM SRCIN1 SRRM2 SUPT5H TCN2 TELO2 TF UHMK1 USP16 ZNF579
Column: pnas.2501185123.sd01.pdf-17-H3C8

Genes (41): ABHD16A ANKZF1 ARHGAP1 ARID1A CAT CCDC61 CDK13 CTTNBP2NL DEFA1B DHCR7 DROSHA E2F3 EPRS1 FBXO31 GCDH GNL3 IPO7 LACRT MSH6 NCOA5 NES ORC1 PCNT PDK3 PLBD1 POGZ PRKAA1 RPL10 RPL18 RPL22 SNRNP70 SNUPN SRRM1 SRSF8 SYNE1 TGM3 UHRF2 YTHDC2 ZCCHC3 ZG16B ZNF281
Column: pnas.2501185123.sd01.pdf-17-Unnamed_0

Genes (29): ABHD3 AP1B1 AP3S1 BRD10 CCT2 CFAP299 CYLD DNAJC2 DYDC1 IAH1 MID2 MTO1 NES PER2 PRAMEF27 PRPF3 RRN3 S100A7 SCN8A SERPIND1 SON TARS3 TAT TFAP2D TJP1 TROAP VPS35 XPO1 ZAP70
Column: pnas.2501185123.sd01.pdf-18-TTI1

Genes (42): ACAT2 AIFM2 APOE ATRIP CARNMT1 CBS CDC20 CSNK1D DAXX DCTN4 DDX19B DDX6 FAT1 GBE1 HNF4G HNRNPR HSPA9 IAH1 MAGEA8 MAP4K5 MRPS9 MTCH1 NOLC1 NUDC PLS3 PON1 RBM14 RNGTT RPL13 RPS5 RPS6 SCRIB SEC24A SRCIN1 SRP54 TCOF1 TFAP2D TOGARAM2 TSPAN3 UROS ZC3H18 ZZEF1
Column: pnas.2501185123.sd01.pdf-18-MYLK

Genes (42): ADRM1 AP2B1 BCAS3 BCL9 CARMIL1 CENPF CLTC CTTN DDX27 DGKA DOCK2 ESRRA FOXF2 GLUL GMPS GTF3C1 ITIH2 KIN LAMA4 MCF2L2 MICAL2 MRPS15 MYCBPAP PITX1 PLD5 PLXNB2 RC3H2 RNF144B RNF44 RPS2 RRM1 SND1 SUGT1 SYNE2 THOC3 TMPO TRIP13 VDAC2 VN1R5 WRNIP1 WWOX ZBTB10
Column: pnas.2501185123.sd01.pdf-19-PER2

Genes (16): APOL4 CEP192 CHD1 DENND1A EIF3E GTF3C2 ITGA11 LGALS7B LSR PANK4 RPL18A RTF1 SLC38A5 TAF8 TNNC2 ZNF589
Column: pnas.2501185123.sd01.pdf-20-SUV39H2

Paper: PMC13168536
